Paper: PMC6562179
Source: Rummagene, which extracts columns of genes from supplementary tables. Genes are given as human symbols even where the study used another organism, and not in the table's order.

Column: main.nxml--Unnamed_0
Caption: To evaluate cases of multicollinearity between factor items and outcome variables, the item-correlation matrix (**Table 4**)  Item correlation matrixB1B2B3B4B5B6B7B8B9C1C2C3C4C5C6C7C8C9C10D1
Genes (11): C6 C12orf57 C7 NDUFA2 CD80 PLEKHM1 C5 C9 C4A C2 C3
